Paper: PMC7434720
Source: Rummagene, which extracts columns of genes from supplementary tables. Genes are given as human symbols even where the study used another organism, and not in the table's order.

Column: MGG3-8-e1290.nxml--Gene
Caption: (HPO, https://hpo.jax.org/) and the resulted variants after this filtering step are shown in Table **1**  List of variants filtered by phenotype: myopathy and cataractsNPHP4SEPN1AGLDYSFNEBTTNABCA12CRYBA2OPA1KIAA1109ADGRV1RREB1LAMA4SYNE1CNGB3PLECCHATCDH23CDHR1TUBPYGMALG8CRYABCEP290SYNE2IFT140USB1ADAMTS18CHRNEKRT25SALL4GNASTUBGCP6
Genes (33): CRYAB, CRYBA2, OPA1, CEP290, SYNE2, GNAS, SELENON, KRT25, USB1, LAMA4, ALG8, AGL, BLTP1, TTN, NEB, CDH23, IFT140, TUBGCP6, SALL4, CHAT, PYGM, ADAMTS18, NPHP4, ADGRV1, CDHR1, ABCA12, DYSF, SYNE1, CNGB3, PLEC, RREB1, CHRNE, TUB
